Paper: PMC7521731
Source: Rummagene, which extracts columns of genes from supplementary tables. Genes are given as human symbols even where the study used another organism, and not in the table's order.

Column: pone.0239898.s005.doc-2-ANSM
Caption: (DOC)  Click here for additional data file
Genes (7): ARC CNIH1 COL4A2 DNAJC5 NR3C2 SH3BP5 TEC
